Paper: PMC5448144
Source: Rummagene, which extracts columns of genes from supplementary tables. Genes are given as human symbols even where the study used another organism, and not in the table's order.

Column: 13073_2017_433_MOESM2_ESM.xlsx-Sheet1-Gene
Caption: study began prior to publication of the formal classification system proposed by the ACMG [**2**]  Primary results in DD/ID-affected individuals. All returned variants identified in the study are listed. (XLSX 69 kb)
Genes (97): AHDC1, ALG1, ANK2, ANKRD11, ARID1B, ARID2, ARX, ASPM, ASXL3, ATRX, AUTS2, BAZ2B, CDK13, CHD2, CHD7, CLPB, CREBBP, CTR9, CTSA, DCHS1, DDX3X, DLG3, DNAJC28, DNM1, DYNC1H1, DYRK1A, EBF3, EHMT1, FGF12, FOXG1, GABRA1, GLB1, GMPPB, GRIK4, GRIN2A, GRIN2B, GRIPAP1, HCFC1, HDAC8, HNRNPU, ITPR1, JMJD1C, KCNQ2, KCNT1, KDM5B, KIF1A, KMT5B, LAMA2, MAGEL2, MAST1, MECP2, MED13, MED13L, MEF2C, MTOR, NBEA, NDP, NET1, NEXMIF, OPHN1, PACS1, PCNX2, PHF6, PPP2R5D, PREX2, PURA, RIT1, ROCK2, RPH3A, RUFY3, SATB2, SCN1A, SCN2A, SCN8A, SHANK2, SHANK3, SHOC2, SLC2A1, SLC6A1, SMARCA2, SMC3, SPG11, SPR, SYNGAP1, SYNJ2, TBR1, TCF20, TCF4, TPP1, TUBB, WARS2, WDFY3, WDR45, ZBTB18, ZDHHC9, ZEB2, ZNF462

Column: 13073_2017_433_MOESM4_ESM.docx-0-Table_S2_Recurrent_gene_findings_across_371_DD_ID-affected_individuals
Caption: or greater were identified in 97 genes, excluding large CNVs, with variants in 23 (2**4**)  Recurrent gene findings across affected 371 DD/ID-affected individuals. (DOCX 168 kb)
Genes (23): ANKRD11, ARID1B, ARX, ASXL3, CHD2, CREBBP, DDX3X, EBF3, FOXG1, HCFC1, KIF1A, MECP2, MED13L, MTOR, NBEA, SATB2, SCN1A, SCN2A, SCN8A, SLC2A1, SYNGAP1, TCF4, WDR45

Column: 13073_2017_433_MOESM7_ESM.xlsx-Sheet1-Gene
Caption: We found genetic variation unrelated to DD/ID, i.e. secondary findings, in 8.**7**  Secondary findings in study participants. All secondary findings identified in the study are listed. (XLSX 28 kb)
Genes (25): ACTN1, ANK2, ATP7B, BRCA1, BRCA2, CFTR, DDX41, DSG2, FBN1, FYCO1, HBB, HEXA, KCNQ1, MC4R, MSH2, MYBPC3, NF1, OCA2, PKD2, PMS2, PRKAG2, RET, SCN4A, SCN5A, SLC22A5

Column: 13073_2017_Article_433.nxml--Gene
Caption: As shown in Table **3**  Variants with an increase in pathogenicity score due to reanalysisDDX3XEBF3KIAA2022TCF20ARID2CDK13CLPBFGF12MTORHDAC8LAMA2MAST1SUV420H1
Genes (13): ARID2, CDK13, CLPB, DDX3X, EBF3, FGF12, HDAC8, KMT5B, LAMA2, MAST1, MTOR, NEXMIF, TCF20

Column: 13073_2017_433_MOESM6_ESM.xlsx-Sheet1-Gene
Caption: [21] ranks of de novo variants previously classified as P/LP (Fig. 2; Additional file **6**)  Ranks of pathogenic/likely pathogenic variants filtered without parental data relative to trio-defined de novo events. Graphical representation of this data is shown in Fig. 2. (XLSX 47 kb)
Genes (33): AHDC1, ANKRD11, ARID1B, AUTS2, CDK13, CHD2, CHD7, DDX3X, DNM1, DYNC1H1, DYRK1A, EHMT1, FOXG1, KCNQ2, KIF1A, MAGEL2, MAST1, MECP2, MED13L, MEF2C, MTOR, PPP2R5D, RIT1, SATB2, SCN8A, SHANK2, SLC2A1, SMARCA2, TBR1, TUBB, WDR45, ZBTB18, ZEB2
